Gene lists read by software from the paper's tables and supplementary files (Rummagene). Names were converted to human gene symbols, whatever the organism studied; row order is not kept.

Genes (8): ADRA1A, LPAR5, P2RY4, HRH1, P2RY2, CHRM1, MRGPRX4, MRGPRX1
Column: mmc1.pdf-0-Receptor

Genes (7): HRH1, ADRA1A, MRGPRX1, LPAR5, CHRM1, P2RY2, MRGPRX4
Column: mmc1.pdf-7-Figure_2B

Paper: PMC13769065
